Paper: PMC6447774
Source: Rummagene, which extracts columns of genes from supplementary tables. Genes are given as human symbols even where the study used another organism, and not in the table's order.

Column: etm-17-05-3267.nxml--Endometriosis-associated_gene
Caption: endometriosis, study subjects revolve around cellular proliferation/differentiation/migration, tumor suppression/growth, apoptosis, angiogenesis and inflammation-related genes (**Table I**)  An overview of genetic polymorphisms related to the development of endometriosis, as they have been confirmed by gene association studies and GWASTP53ESR1CYP17A1CYP1ACYP19CYP1B1CYP2C19IL-16IL-1AIL-10IL12BCOX-2HLA-GLILRB1LILRB2MUC2MUC4VEGFFASTYK2PLGFHIF-1αMAP3K4KAZNLAMA5LINC00339-WNT4RND3-RBM43ZNF366NFE2L3-HOXA10WNT4GREBVEZTPTPRDKDRFN1VTI1A
Genes (29): LILRB2, ZNF366, PTPRD, FN1, PTGS2, VTI1A, VEGFA, TYK2, LAMA5, CYP1B1, IL10, KDR, CYP2C19, WNT4, MUC2, VEZT, TP53, CYP17A1, ESR1, PGF, IL1A, CYP19A1, IL12B, FAS, MAP3K4, LILRB1, HLA-G, KAZN, MUC4
